Paper: PMC5156387
Source: Rummagene, which extracts columns of genes from supplementary tables. Genes are given as human symbols even where the study used another organism, and not in the table's order.

Column: pone.0167758.s007.txt--Target_Gene
Caption: there were on average 41 tag SNPs per prioritized genes and GWAS top hit. (**S7**)  Number of GWAS tagging SNPs per gene.(TXT)  Click here for additional data file
Genes (151): ABCG2, ABITRAM, ABO, ACKR1, ACP2, ACVR2B, ADAMTS13, ADH1B, ADH1C, AGER, AGPAT2, AKT3, ALDH2, ANKH, APOE, APOL1, APOL2, ARAP1, ARID5B, ASH2L, BAAT, C1GALT1, CAPN3, CD36, CENPW, CHRM2, CHRNA3, CHRNA4, CHRNA5, CHRNA6, CHRNB3, CHRNB4, COBLL1, CPT1A, CPT2, CRP, CTNNAL1, CYB5A, CYP19A1, CYP27A1, DLGAP2, DNLZ, DYRK1B, ELP1, EPO, F7, FABP2, FGB, FGG, FLRT2, FTO, G6PC2, GABBR2, GABRA2, GALNT10, GALNT14, GALNT2, GLP1R, GPSM1, GRB14, HBB, HECW1, HELQ, HFE, HMGA1, HMGCR, HNF1A, HNF4A, HOXA3, IL6R, INHBA, IRX3, ITGB3, JAK2, KANK1, KCNH2, KCNJ6, KCNK3, LCT, LEPR, LIMK2, LIN28B, LIPA, LMF1, MADD, MEIS1, MPL, MRAP2, MTCH2, MYH9, NEGR1, NFAT5, NKX2-5, NLRP11, NPC1L1, NUDT3, OLFM2, OPRM1, OR2AK2, PAM, PCSK1, PCSK7, PCSK9, PDZK1, PIK3R1, PNPLA2, POLG, PPARA, PPARG, PRKCH, PRRC2A, RAPH1, RHBDL2, RNF10, RPGRIP1L, RREB1, SEC16B, SGK1, SGSM2, SH2B3, SHBG, SIM1, SLC16A9, SLC17A1, SLC22A11, SLC22A12, SLC2A2, SLC2A9, SLC30A8, SLCO1B1, SORT1, SSR1, ST6GALNAC2, TAS2R16, TAS2R38, TBC1D30, TBX5, TET2, TFAP2B, TLK1, TM6SF2, TMEM171, TUB, TUBB1, UGT2B10, UIMC1, UMODL1, WNT11, ZFP36L1, ZFPM2, ZNF483

Column: pone.0167758.s003.txt--Reported_Gene
Caption: Fine-map (**S3 Table**)  Variants selected for enriching locus fine-mapping content.(TXT)  Click here for additional data file
Genes (259): ABCA1, ABCG8, ABHD3, ABO, ACAN, ACE, ACKR1, ACYP2, ADAMTS7, ADAMTSL3, ADCY5, ADGRG6, ADRA2A, AHR, AK3, ALDH2, ALG1, ALG14, ALPL, AMZ1, ANGPTL3, AOPEP, APOA5, APOB, APOE, ARAP1, ARHGAP24, ARHGEF3, ATAD5, ATP1B1, ATP2B1, BAZ1B, BCHE, BDNF, BEST1, BET1L, BMP2, BMP6, CABLES1, CBLN2, CCDC63, CDH13, CDH8, CDK6, CDKAL1, CDT1, CELSR2, CENPW, CEP85L, CETP, CFAP251, CFH, CHI3L1, CITED2, CLDN14, COLGALT2, CR1, CR1L, CRP, CXCL12, CYP19A1, DAGLA, DLEU7, DLG2, DNM3, DOCK4, EDC4, EDEM2, EFEMP1, EHD3, ELOVL2, ERG, ESR1, F11, F12, F2R, F3, F5, F7, FADS1, FADS2, FADS3, FAR2, FBXO7, FGB, FGG, FOXA2, FRS2, FTH1, FTO, G6PC2, GALNT2, GATA2, GCK, GCKR, GDF5, GLYAT, GNPDA2, GP1BA, GP6, GREB1, GRIA1, GUCY1A1, H1-3, HBB, HCN4, HDAC9, HECTD4, HFE, HHIP, HLA-DQA1, HMGA2, HMGCR, HNF1A, IKZF2, IL33R, IL5, IL6, IL6R, IRF8, ITGA4, ITGA9, JAZF1, JMJD1C, KCNE1, KCNH2, KCNH7, KCNJ2, KCNMA1, KCNN3, KCNQ1, KLF12, L3MBTL3, LARP6, LCAT, LCORL, LDLR, LEPR, LIN28B, LIPA, LIPC, LIPG, LPA, LPIN2, LPL, LRRC7, LYPLAL1, MACO1, MADD, MAF, MAML2, MC4R, MCM8, MFAP2, MIA3, MLXIPL, MRPS22, MTAP, MTHFD1L, MTMR11, MTNR1B, MYH6, MYL2, NAALAD2, NAT8, NCAM2, NDRG4, NEGR1, NFIA, NOS1AP, NPR3, NR1H3, NRCAM, NRXN3, OAS3, PACS1, PAX5, PCSK1, PCSK5, PCSK7, PCSK9, PDXDC1, PEAR1, PGM1, PHACTR1, PITX2, PLAG1, PLCB4, PLEKHH1, PLG, PLN, PNLIPRP2, PPP4R3B, PRKCH, PRKG2, PROC, PROCR, PRRX1, PTPN11, PXMP4, RAB3IL1, RCL1, RPN1, RSPO3, RSRP1, RYBP, SAA1, SCN10A, SCN5A, SGSM2, SH2B3, SHBG, SHROOM3, SIRPA, SLC17A1, SLC22A12, SLC22A3, SLC2A9, SLC30A8, SLC8A1, SMG8, SPAG17, SRPRB, STXBP5, STXBP6, SYCP2L, SYNE2, SYT9, TAOK1, TBX5, TCF7L2, TF, TFAP2B, TFR2, TMCC2, TMEM18, TMEM50A, TMPRSS6, TNFRSF13B, TNNI3K, TOMM40, TPM1, TRHR, TRIB1, UIMC1, UMOD, UQCC1, VEZT, VGLL3, VWF, WDR1, WDR12, WNT4, ZBTB38, ZFHX3, ZMAT4, ZNF385B, ZNF600, ZNF638

Column: pone.0167758.s003.txt--Mapped_Gene
Caption: Fine-map (**S3 Table**)  Variants selected for enriching locus fine-mapping content.(TXT)  Click here for additional data file
Genes (216): ABCA1, ABCG8, ABHD3, ABO, ACAD10, ACAN, ACE, ACKR1, ACYP2, ADAMTS7, ADAMTSL3, ADCY5, ADGRG6, AFG2B, ALDH2, ALPL, AOPEP, APOA5, APOB, APOC1, APOE, APOL1, ARAP1, ARHGAP24, ARHGEF3, ATAD5, ATP1B1, BAZ1B, BCHE, BEST1, BET1L, BRSK1, BUD13, C4BPB, CABLES1, CAV1, CCDC63, CCND3, CDH13, CDK6, CDKAL1, CELSR2, CENPO, CEP85L, CETP, CFAP251, CFH, CHI3L1, CLDN14, CNOT1, COLGALT2, CR1, CR1L, CRP, CS, CYP19A1, DAGLA, DIS3L2, DLG2, DNM3, DOCK4, DOCK7, DPEP3, DSCAML1, EDC4, EDEM2, EFEMP1, EHD3, ELOVL2, ERG, ESR1, F11, F2R, F5, F7, FADS1, FADS2, FGB, FOXA2, FTO, G6PC2, GALNT2, GCK, GCKR, GDF5, GP1BA, GP6, GREB1, GRIA1, HCN4, HDAC9, HECTD4, HFE, HLA-DQA1, HMGA2, HMGCR, HNF1A, HPS5, HRG, IL33R, IL6R, IRF8, ITGA4, ITGA9, JAZF1, JMJD1C, KCNE1, KCNH2, KCNMA1, KCNN3, KCNQ1, KCTD10, KNG1, L3MBTL3, LCORL, LDAH, LDHA, LDLR, LEPR, LIG3, LIN28B, LIPA, LIPC, LPA, LPL, LRRC7, LUC7L, MACO1, MADD, MAML2, MCM8, MFAP2, MIA3, MLXIPL, MTHFD1L, MTMR11, MTNR1B, MYH6, NAALAD2, NCAM2, NECTIN2, NFIA, NOS1AP, NR1H3, NRCAM, NRXN2, NTAN1, OAS3, PACS1, PAX5, PCSK1, PCSK5, PEAR1, PHACTR1, PLA2R1, PLAG1, PLCB4, PLG, PNLIPRP2, PNPLA3, PPP4R3B, PRKCH, PROC, PROCR, PSMD3, PSRC1, PTPN11, PXMP4, RCL1, RNF207, RPN1, RSPO3, RSRP1, SCN10A, SCN5A, SGSM2, SH2B3, SHBG, SHROOM3, SIK3, SLC17A1, SLC2A9, SLC30A8, SMARCA4, SMG8, SRPRB, STXBP5, STXBP6, SYCP2L, SYNE2, SYT9, TBL2, TBX5, TCF7L2, TF, TFR2, TMCC2, TMEM150B, TMEM229B, TMEM258, TMEM50A, TMPRSS6, TNFRSF13B, TOMM40, TRHR, UIMC1, UQCC1, VWF, WDR12, ZBTB38, ZFHX3, ZMAT4, ZNF385B, ZNF512, ZNF600, ZPR1
